Paper: PMC9886283 (part 161 of 238)
Gene lists read by software from the paper's tables and supplementary files (Rummagene). Names were converted to human gene symbols, whatever the organism studied; row order is not kept.

Column: Table1.XLSX-target_module_dn_symbol-Unnamed_117
Caption: Click here for additional data file
Genes (2443): A4GALT AACS AADAC AAR2 AARS1 ABCA5 ABCA8 ABCC3 ABCC6 ABCD1 ABCD3 ABCE1 ABCF3 ABHD10 ABI1 ABTB2 ACAA1 ACACA ACADL ACAP2 ACAT1 ACBD3 ACD ACOT8 ACOT9 ACOX1 ACP2 ACP6 ACSL1 ACSL5 ACTL6B ACTMAP ACTN3 ACTR1A ACTR2 ACTR8 ACVRL1 ACYP1 ADA2 ADAM11 ADAM15 ADAM30 ADAM9 ADAMDEC1 ADAMTS2 ADAMTS6 ADAMTSL3 ADAR ADCY3 ADGRA2 ADGRB1 ADGRB2 ADGRE5 ADGRL2 ADH5 ADI1 ADIPOR2 ADK ADM ADO ADORA1 ADPRH ADRA2C ADRB1 ADSL AFG3L2 AGER AGFG2 AGPAT1 AGPAT5 AHI1 AHNAK2 AIMP1 AIMP2 AK5 AKAP11 AKAP12 AKAP7 AKR1A1 AKR7A2 AKTIP ALDH18A1 ALDH1B1 ALDH1L1 ALDH9A1 ALDOA ALDOB ALG3 ALG5 ALG6 AMBRA1 AMD1 AMDHD2 ANAPC15 ANAPC5 ANKEF1 ANKFY1 ANKH ANKHD1 ANKMY1 ANKMY2 ANKRD17 ANKRD26 ANKRD46 ANP32E ANXA5 ANXA7 ANXA9 AP1S2 APBA3 APLNR APOM APOOL ARC AREL1 ARF1 ARFGEF1 ARFIP1 ARFIP2 ARHGAP1 ARHGAP10 ARHGAP32 ARHGDIA ARHGEF10 ARHGEF2 ARHGEF28 ARHGEF7 ARID1A ARK2N ARL2 ARL3 ARL6IP4 ARMC7 ARMC8 ARMC9 ARMCX6 ARNT2 ARPC1A ARPC4 ARPC5L ASB6 ASB9 ASCC3 ASGR1 ASNSD1 ASPH ASPM ATF1 ATF2 ATF3 ATG14 ATG9A ATIC ATMIN ATP10B ATP11A ATP11B ATP13A3 ATP1A2 ATP1B1 ATP1B3 ATP2C1 ATP5F1A ATP5F1B ATP5F1C ATP5F1E ATP5IF1 ATP5MC3 ATP5MF ATP5PD ATP6V0E1 ATP6V0E2 ATP6V1B2 ATP6V1C1 ATP6V1D ATRNL1 AURKA AURKAIP1 AVEN AVPR1A B2M B3GALT2 B3GAT1 B3GNT2 B4GALNT1 B4GALT7 BAALC BAD BAG2 BAG3 BAMBI BANF1 BASP1 BAZ1A BAZ2B BBIP1 BBLN BBS9 BCAM BCAR3 BCAT2 BCL2L2 BCL7B BDH1 BEAN1 BEGAIN BEST1 BGN BICD2 BICRA BIN1 BIN2 BIRC5 BLM BLMH BLTP2 BLVRA BLZF1 BMAL2 BNIP3L BOP1 BPTF BRCA1 BRD1 BRD3 BRIX1 BRMS1 BSN BTG1 BTG2 BTN3A2 BTN3A3 BUB1 BUB3 BUD23 BYSL BZW1 C12orf43 C1QBP C1QTNF1 C1orf35 C2orf68 C5AR1 C8orf33 CA4 CA5B CA6 CAAP1 CABYR CACNA1A CACNA1C CACNA1I CACNB2 CACNB3 CAD CALCRL CALU CAMK1D CAMKK2 CAMKV CAMP CAP1 CAPN10 CAPN11 CAPN2 CAPZA1 CAPZA2 CAPZB CARD14 CARD9 CARF CARHSP1 CARS1 CARS2 CASC3 CASP2 CASP8 CASS4 CAST CBLB CBR1 CBR4 CBX1 CBX4 CBX7 CC2D1A CCDC134 CCDC15 CCDC181 CCDC186 CCDC22 CCDC25 CCDC6 CCL20 CCL21 CCN4 CCNA2 CCNB1 CCNB2 CCND1 CCND3 CCNG1 CCNI CCNL2 CCNT1 CCPG1 CCR4 CCR5 CCS CCSER2 CCT4 CCT6A CCT7 CD164 CD200 CD28 CD2BP2 CD320 CD52 CD59 CD82 CD9 CDC123 CDC14A CDC20 CDC25A CDC25B CDC34 CDC40 CDC42EP1 CDC6 CDCA3 CDCA4 CDCA8 CDH10 CDH15 CDH20 CDH9 CDIPT CDK1 CDK11A CDK2AP1 CDK2AP2 CDK3 CDK4 CDK5R2 CDK7 CDKN1A CDKN1C CDKN2AIP CDKN2D CDKN3 CDR2L CDT1 CEBPZ CELSR1 CEMIP2 CENPA CENPE CENPF CENPM CENPO CENPQ CENPT CEP162 CEP170 CEP192 CEP70 CES2 CFAP46 CFAP74 CHAC1 CHCHD7 CHD7 CHEK2 CHERP CHM CHMP4A CHPT1 CHST1 CHST8 CHSY1 CHTOP CHUK CIAPIN1 CIB1 CIDEA CIRBP CIRSR CISD1 CIT CKAP5 CKLF CKS2 CLBA1 CLCN3 CLCN6 CLDN8 CLDND1 CLIC1 CLIP2 CLK4 CLN3 CLP1 CLTA CLTB CLTC CLTCL1 CLUH CLUL1 CMA1 CMC2 CMKLR1 CMPK1 CMTM6 CNDP2 CNGA1 CNIH1 CNNM1 CNNM2 CNNM4 CNOT2 CNOT9 CNTNAP1 COA1 COA3 COASY COG2 COG4 COG7 COIL COL18A1 COL1A2 COL4A1 COL4A3 COL4A6 COL6A3 COL8A2 COL9A1 COMMD4 COPS6 COPZ1 COQ2 COQ7 CORO1C CORT COX15 COX6B1 COX7A2 COX8A CPNE3 CPT2 CRABP2 CRCP CREB1 CREB3L1 CRHR1 CRISP2 CRK CRKL CRTAP CSDC2 CSE1L CSF3 CSK CSNK1A1 CSNK2B CSTPP1 CTDNEP1 CTDP1 CTF1 CTLA4 CTNND1 CTNS CTSB CTSL CTSO CUEDC2 CUL5 CUTA CXCL1 CXXC4 CYB561 CYBA CYBB CYBC1 CYC1 CYCS CYLD CYP20A1 CYP27B1 CYP2E1 CYP46A1 CYTH2 DAG1 DARS2 DBNDD1 DBR1 DCAF10 DCN DCP2 DCTN1 DCUN1D4 DDA1 DDAH1 DDN DDX11 DDX24 DDX31 DDX39A DDX41 DDX42 DDX43 DDX46 DDX5 DDX50 DEAF1 DENND1B DENND3 DENND4A DENND6B DEPP1 DERL2 DES DGCR8 DGKG DGLUCY DHFR DHRS1 DHRS11 DHRS12 DHRS9 DHTKD1 DHX15 DIS3 DIXDC1 DKC1 DKK1 DKK2 DLEC1 DLGAP1 DLGAP5 DLL3 DMTF1 DMXL1 DNA2 DNAAF2 DNAH17 DNAH7 DNAJA1 DNAJB12 DNAJB2 DNAJB5 DNAJB6 DNAJC17 DNAJC22 DNAJC28 DNAJC4 DNAJC8 DNAJC9 DNAL4 DNASE2 DNM1 DNM1L DNM2 DNMT3A DOCK1 DOCK4 DOCK9 DOK3 DOLK DPF3 DPH2 DPH5 DPM1 DPY19L4 DPYD DPYSL4 DRAP1 DRC11 DRC9 DRG1 DRICH1 DSE DSTN DTL DUS2 DUS4L DUSP4 DYNC2H1 DYNC2I1 DYNLT1 DYSF E2F5 EBNA1BP2 EBP ECD ECHS1 ECI1 ECI2 EDF1 EEF1A1 EFHC1 EFNB1 EHBP1 EIF1 EIF3G EIF3H EIF3I EIF3K EIF4A1 EIF4E EIF4EBP1 EIF4EBP2 EIF4H EIF6 ELAVL3 ELF1 ELK3 ELK4 ELOA ELOB ELOVL5 ELOVL6 ELP1 EMC6 EMC7 EMC9 EMCN EMD EML3 ENDOG ENDOU ENO1 ENPP1 ENTPD6 EPB41L3 EPB41L5 EPHB1 EPHX2 EPN3 EPS8L1 ERC2 ERCC3 ERCC5 ERCC8 ERH ERICH1 ERN1 ETFB ETV6 EXO1 EXOSC10 EXOSC5 EXOSC8 EXOSC9 EXT1 EXT2 EYA3 EZH2 F2R FAAH FAF1 FAM111A FAM114A2 FAM131A FAM149B1 FAM162A FAM163A FAM193A FAM216A FAM222B FAN1 FANCI FAT2 FAT4 FBL FBXL7 FBXO2 FBXO21 FBXO28 FBXO5 FBXO7 FBXW2 FCGR2B FCGR2C FCN3 FDFT1 FEN1 FEZF2 FFAR3 FGF2 FGF5 FGFR1 FHL2 FILIP1L FKBP1A FKBP3 FKBP8 FKBP9 FKRP FLG FLOT1 FLOT2 FLRT3 FLT4 FMO3 FMOD FN3KRP FOSL1 FOXC1 FOXD2 FOXF2 FOXG1 FOXI1 FOXJ3 FOXN1 FOXP3 FOXRED2 FRG1 FRMPD4 FRZB FSTL1 FSTL3 FUCA1 FUS FUT1 FXN FXYD1 FYCO1 FZD5 G3BP1 G3BP2 GABARAPL1 GABBR1 GABPB1 GABRB1 GABRD GABRG2 GABRG3 GADD45GIP1 GAGE1 GAL3ST4 GALE GALNS GALNT11 GAR1 GAS2L1 GATD3 GCAT GCKR GCLC GCLM GCN1 GCNT1 GDI2 GEMIN4 GFUS GGH GGNBP2 GGPS1 GID8 GINS2 GINS3 GINS4 GJA1 GJB3 GJC2 GLB1L GLO1 GLOD4 GLRX GLTP GMCL1 GMFB GMFG GMNN GNA15 GNAI2 GNAZ GNE GNG12 GNG3 GNPDA1 GOLGA2 GOLGA4 GOLGA7 GOLGA8H GOLIM4 GOT1 GP5 GPATCH1 GPATCH2 GPATCH2L GPN1 GPN3 GPR137 GPR161 GPR183 GPR19 GPR20 GPR3 GPR37 GPR63 GPR65 GPR85 GPSM3 GPT GPX1 GRAP GRB7 GREB1 GREM2 GRIK1 GRIN1 GRM1 GRM3 GRPEL1 GRTP1 GSAP GSDMB GSK3B GSS GSTA3 GSTP1 GTF2E1 GTF2H5 GTPBP2 GTPBP8 H1-2 H2BC11 H2BC21 H2BC9 HADHA HAND2 HAPLN2 HAT1 HAUS4 HCCS HCN2 HDAC2 HDAC3 HDDC2 HDGF HDGFL3 HDHD3 HDHD5 HEATR3 HEATR6 HEMK1 HEMK2 HEPH HERC3 HERC4 HES2 HEXA HEXB HGH1 HGS HIBCH HIC1 HIGD1B HIGD2A HINFP HJURP HK1 HK2 HLA-DPA1 HLA-DPB1 HLA-DQA1 HLTF HMCES HMG20B HMGA1 HMGB1 HMGCL HMGCS1 HMGN1 HMGN2 HMMR HMOX1 HNRNPA1 HNRNPA3 HNRNPC HNRNPD HNRNPDL HNRNPL HNRNPM HNRNPUL1 HOMER3 HOXA10 HOXA3 HOXB9 HOXC11 HOXC5 HOXC6 HP1BP3 HPCA HPRT1 HPS4 HR HRAS HRH1 HROB HSD17B10 HSD17B11 HSD17B14 HSD17B6 HSDL2 HSF2 HSP90AA1 HSP90AB1 HSP90B1 HSPA14 HSPA8 HSPA9 HSPB1 HSPB8 HSPBP1 HSPD1 HSPE1 HTATSF1 HTR2A HYAL1 IARS1 IARS2 IBTK ICAM5 IFIT5 IFNAR1 IFNGR2 IFRD2 IFT52 IFT56 IFT57 IFT81 IGF1R IGF2R IGFBP4 IGFBP6 IGSF9B IK IKBKE IL11 IL13RA1 IL17RB IL1B IL1R1 IL21R IL23A IL3RA ILF3 ILK IMP3 IMPA2 IMPDH2 ING1 ING3 ING4 INPP5K INSM1 INTS1 INTS12 INTS13 INTS5 INTS6 INTS7 INVS IPO13 IPO9 IQGAP2 IQSEC1 IRAK4 IRF2 IRF6 IRF9 IRS1 IRX4 ISCU ISOC1 IST1 ITGA6 ITGAL ITGAV ITGB1BP1 ITGB3BP ITGB4 ITGB5 ITM2B ITPR2 ITSN2 JADE2 JADE3 JHY JMJD6 JPT1 JRKL KARS1 KAT7 KATNIP KAZALD1 KAZN KBTBD2 KCNA1 KCNAB3 KCNB1 KCNC1 KCNC4 KCNH2 KCNH6 KCNJ9 KCNK5 KCNMB2 KCNMB3 KCNN1 KCNQ2 KCTD5 KDELR2 KDM1A KDM5B KDM6B KDM8 KDSR KEAP1 KHDC4 KHDRBS1 KHNYN KIAA0319 KIAA0513 KIAA1549L KIDINS220 KIF11 KIF14 KIF15 KIF17 KIF18B KIF1B KIF20A KIF3C KIF4A KIFC1 KIN KIRREL1 KLF2 KLF3 KLF7 KLF8 KLF9 KLHL24 KLK6 KLRB1 KLRF1 KMT5A KMT5B KPNA2 KPNB1 KRABD4 KRR1 KRT19 KRT37 KRT7 KRT9 L3MBTL1 LACTB2 LAIR1 LAMA3 LAMB4 LAMC1 LAMP5 LAMTOR3 LANCL1 LAPTM5 LARGE1 LARP1 LAT2 LATS1 LBH LCK LDB2 LDHA LDHB LDOC1 LEMD3 LEP LETMD1 LFNG LHCGR LIF LIG1 LILRA3 LILRA4 LILRB2 LIMCH1 LIMD2 LIN7C LMNA LMNB2 LNPEP LOX LPIN1 LPP LRBA LRIF1 LRP10 LRP12 LRPAP1 LRPPRC LRRC15 LRRC2 LRRC32 LRRC41 LRRC59 LRRN3 LSM1 LSM2 LSM3 LSM4 LSM5 LSM6 LSM7 LTB4R LXN LYPLA1 LYRM1 LYVE1 LZTFL1 MAB21L1 MACF1 MACIR MACO1 MACROD1 MAD1L1 MAD2L1 MALT1 MAN1A1 MAN2B1 MANF MAP1S MAP2K2 MAP2K5 MAP3K2 MAP3K4 MAP4 MAPK14 MAPK6 MAPK9 MAPKAP1 MARK4 MATCAP2 MAU2 MAVS MBOAT7 MCFD2 MCM10 MCM2 MCM4 MCM5 MCPH1 MCRS1 MCTP2 MCTS1 MDM4 ME1 MEA1 MECP2 MED12 MED16 MED17 MED24 MED27 MED9 MEGF8 MELK MEOX2 MEPCE MEST METTL18 METTL2B METTL5 METTL9 MFAP3L MFN1 MFSD6 MGAT2 MGAT4C MGLL MIA3 MICAL1 MICB MID2 MIER2 MIF MIIP MILR1 MINDY3 MISP MKI67 MLEC MLLT10 MLPH MLX MME MMP17 MMP19 MMP2 MMRN2 MMS19 MNDA MNS1 MOCS1 MORC3 MOSPD2 MPHOSPH9 MPRIP MPST MPZL1 MRFAP1L1 MRPL12 MRPL15 MRPL16 MRPL17 MRPL19 MRPL20 MRPL23 MRPL4 MRPL46 MRPL48 MRPL58 MRPS11 MRPS12 MRPS16 MRPS2 MRPS30 MRPS33 MRPS35 MRPS7 MRTO4 MS4A2 MSN MSR1 MT3 MTA1 MTCH2 MTDH MTERF4 MTG1 MTHFD2 MTHFSD MTMR11 MTSS2 MYC MYCBP MYCL MYCN MYL12B MYNN MYO10 MYO16 MYO1C MYO5C MYO6 MYO9A MYO9B N4BP1 N4BP2L1 N4BP3 NAA15 NAA50 NAAA NAB1 NAB2 NAGK NAGLU NAGPA NAIP NALF1 NAP1L1 NARS1 NARS2 NAT10 NAV2 NAV3 NBEA NCAPD3 NCAPG2 NCBP1 NCBP2 NCBP3 NCF2 NCF4 NCK2 NCKAP1 NDC1 NDN NDP NDUFAB1 NDUFB3 NDUFC1 NDUFS1 NDUFS6 NDUFS7 NDUFS8 NEDD4 NEK7 NEK9 NELFA NELFCD NENF NET1 NEU3 NEUROD2 NEUROD6 NFATC4 NFKBIL1 NFRKB NHP2 NIBAN1 NINL NIPA2 NIPSNAP3B NIT1 NIT2 NKX3-1 NLE1 NLGN1 NLGN4Y NLK NME4 NMI NMNAT2 NOAZFP NOL11 NOL8 NONO NOP10 NOP16 NOP2 NOP53 NOP56 NOTCH3 NOTCH4 NPEPL1 NPM3 NPRL3 NPTX2 NR2C2 NR2F6 NR4A2 NR6A1 NRAS NRDC NRDE2 NRIP1 NRIP2 NRL NRXN3 NSDHL NSL1 NT5DC3 NTAN1 NTM NTSR2 NUCB1 NUCB2 NUCKS1 NUDC NUDCD3 NUDT15 NUDT3 NUFIP1 NUMA1 NUP133 NUP37 NUP50 NUP54 NUP62 NUP62CL NUP85 NUPR1 NVL NXPE3 NXPH3 OAS1 OFD1 OGFOD3 OLA1 OMD OMG OPN3 ORC4 ORC5 ORC6 ORM1 ORMDL2 OSBPL10 OSBPL8 OSTM1 OTUD4 OVOL2 OXA1L OXSM OXSR1 P2RY14 P3H2 PA2G4 PABPC1 PABPC4 PACC1 PAFAH1B1 PAFAH2 PAICS PAK4 PALB2 PALM PAM PAPPA PAQR4 PARP1 PARP16 PARP3 PARP8 PATJ PATZ1 PAX3 PAXBP1 PBK PBX2 PBXIP1 PC PCBD1 PCDH12 PCDH8 PCDHA9 PCDHGC3 PCGF1 PCGF2 PCID2 PCLAF PCNA PCNP PCNX1 PCOLCE2 PCSK2 PCYT1B PDAP1 PDCD5 PDCD6 PDCD6IP PDE1B PDE1C PDE4A PDE4B PDE5A PDE6B PDE7B PDGFA PDGFB PDGFD PDGFRB PDHX PDIA6 PDLIM2 PDS5A PDSS1 PDSS2 PDXK PDZD7 PEBP1 PEG10 PEMT PEPD PES1 PEX14 PEX26 PEX5L PFAS PFKL PFKM PFKP PFN1 PGAM1 PGAP1 PGGT1B PGPEP1 PGRMC1 PHACTR1 PHB1 PHB2 PHF11 PHF20L1 PHF24 PHGDH PHIP PHLDA3 PHLDB1 PHYHIP PI4K2A PIAS3 PIGF PIGN PIGT PIK3C2B PIK3C2G PIK3CA PIK3R4 PIN1 PINK1 PIP4K2B PIP5K1C PITPNB PITRM1 PJA2 PKD1 PKIA PKMYT1 PKP3 PKP4 PLAA PLAUR PLEC PLEKHA2 PLEKHA5 PLEKHF2 PLEKHG3 PLEKHM2 PLGRKT PLIN2 PLK1 PLOD2 PLPP3 PLS1 PLXNB3 PMF1 PMM2 PMP2 PMPCA PMPCB PMVK PNISR PNN PNP PNPLA4 POFUT1 POGK POGLUT2 POLA1 POLA2 POLDIP3 POLE3 POLG2 POLQ POLR1E POLR2B POLR2C POLR2D POLR2E POLR2F POLR2G POLR2I POLR2L POLR3B POLR3C POLR3K POMGNT1 POMT2 PON3 POP1 POP4 POP7 POU3F3 PPA2 PPIC PPIE PPIF PPIH PPIP5K2 PPM1E PPP1CA PPP1R12A PPP1R12B PPP1R13B PPP1R14B PPP1R16B PPP1R1A PPP1R2 PPP1R37 PPP1R3A PPP2CA PPP2R3A PPP2R3B PPP2R3C PPP2R5A PPP2R5E PPP4R1 PPP4R2 PQBP1 PRAF2 PRC1 PRDM1 PRDM10 PRDM5 PRDX1 PRDX2 PRDX3 PRICKLE3 PRIM1 PRIM2 PRKAB2 PRKACA PRKAG1 PRKCA PRKCG PRKD1 PRKG1 PRKN PRMT1 PRMT3 PRMT5 PRODH2 PROM1 PROSER1 PRPF18 PRPF4 PRPH2 PRPS1 PRPS2 PRR36 PRR7 PRRC2A PRRC2B PRSS16 PRSS21 PRUNE2 PRX PSAT1 PSIP1 PSMA1 PSMA3 PSMA4 PSMA7 PSMB3 PSMB5 PSMC2 PSMD3 PSMD4 PSMD8 PSMD9 PSME1 PSME2 PSMF1 PSMG1 PSMG2 PTAFR PTBP1 PTCD1 PTGDS PTGER3 PTGES3 PTK7 PTMA PTP4A1 PTP4A3 PTPN1 PTPN11 PTPN12 PTPN13 PTPN2 PTPN22 PTPRE PTPRF PTS PUF60 PUM1 PUS1 PUS7 PVALB PWP1 PXDN PXMP2 PYCARD PYGL PYGM QTMAN QTRT1 R3HCC1 R3HCC1L R3HDM2 R3HDM4 RAB11B RAB14 RAB1B RAB26 RAB3A RAB3D RAB4B RAB5A RAB8A RABEP1 RABL3 RAC1 RACGAP1 RACK1 RAD1 RAE1 RAI2 RALBP1 RALGPS1 RALGPS2 RAMP3 RAN RANBP1 RANBP2 RANBP6 RAPGEF4 RAPSN RARG RARRES2 RASAL2 RASGRP3 RASSF2 RBBP7 RBFOX2 RBM14 RBM23 RBM28 RBM34 RBM41 RBM42 RBM47 RBM48 RBMS3 RBMX2 RC3H2 RCAN3 RCN2 RECQL REEP1 RENBP RER1 RETREG3 REV1 RFC1 RFC2 RFC4 RFK RFNG RFPL2 RGCC RGS12 RGS16 RHBDD3 RHBDF2 RHEB RHOA RHOC RIC3 RING1 RIPK1 RIPK4 RLIG1 RMI1 RNASE1 RNASE6 RNASEH2A RND3 RNF10 RNF115 RNF122 RNF126 RNF141 RNF146 RNF216 RNF24 RNF39 RNF4 RNF6 RNF7 RNMT RNPEP ROBO4 ROCK2 ROR2 RPA1 RPA3 RPA4 RPE RPH3AL RPIA RPL11 RPL13A RPL15 RPL17 RPL19 RPL23A RPL24 RPL29 RPL30 RPL31 RPL34 RPL35 RPL35A RPL36 RPL37 RPL37A RPL38 RPL4 RPLP2 RPN1 RPP40 RPRD1A RPS12 RPS13 RPS20 RPS21 RPS24 RPS25 RPS27A RPS3 RPS4X RPS4Y1 RPS6 RPS6KA6 RPS8 RRM2 RRP15 RRP1B RRP7A RSAD2 RTN1 RTN2 RTN3 RTRAF RUSF1 RUVBL1 RUVBL2 RWDD1 RWDD3 RXRA RXRB RXRG RYBP S100A12 S100A13 S100A6 S1PR1 S1PR5 SAC3D1 SACM1L SACS SALL2 SAP30BP SAV1 SBSPON SCAMP1 SCAND1 SCAPER SCD SCG3 SCG5 SCGB1D2 SCML1 SCN1B SCN2B SCN4A SCN8A SCNN1D SCP2 SCPEP1 SCRIB SCRN1 SCYL3 SDF2 SDHB SDHD SDR39U1 SEC11A SEC23A SEC23IP SEC24D SEC31A SEC61A1 SEC61G SECISBP2L SEH1L SELENOP SELP SEMA4C SEMA4D SEMA4F SEMA6B SENP3 SEPHS1 SERBP1 SERINC3 SERPINA5 SERPINB13 SERPINB9 SETD5 SF3B1 SF3B2 SF3B3 SF3B5 SFPQ SFXN1 SGCD SGSM2 SH2B2 SH2D3A SH3GL3 SH3GLB1 SH3PXD2A SHANK2 SHARPIN SHB SHCBP1 SHMT1 SHMT2 SHQ1 SIDT1 SIDT2 SIGLEC7 SIGLEC8 SIRT2 SIRT4 SIRT5 SKP2 SLC10A3 SLC12A4 SLC16A3 SLC17A5 SLC22A17 SLC22A5 SLC25A11 SLC25A13 SLC25A15 SLC25A3 SLC25A46 SLC25A6 SLC27A3 SLC29A2 SLC2A11 SLC2A4RG SLC2A6 SLC30A9 SLC34A2 SLC35A1 SLC35A3 SLC35B1 SLC35E3 SLC35G2 SLC35H1 SLC37A4 SLC38A1 SLC38A12 SLC39A1 SLC39A14 SLC43A1 SLC43A3 SLC46A3 SLC47A1 SLC4A3 SLC4A4 SLC50A1 SLC52A1 SLC67A2 SLC6A12 SLC6A13 SLC6A9 SLC75A1 SLC7A5 SLC8B1 SLC9A1 SLC9A8 SLCO4A1 SLFN12 SLIRP SMAD2 SMAD9 SMARCA4 SMARCA5 SMARCB1 SMARCD2 SMARCE1 SMC1A SMC2 SMC3 SMC6 SMURF1 SMYD5 SNAP23 SNAP91 SNRNP25 SNRNP70 SNRPA SNRPA1 SNRPB SNRPD3 SNRPE SNRPF SNTA1 SNUPN SNW1 SNX3 SNX6 SOCS2 SORBS3 SORD SORL1 SORT1 SOS1 SOX13 SOX18 SOX21 SP100 SP3 SPACA9 SPAG1 SPAG5 SPAST SPATA2 SPATA7 SPC25 SPCS1 SPDL1 SPINT1 SPON1 SPON2 SPRY1 SPSB3 SQLE SREBF2 SRGAP3 SRPK2 SRPX SRRM2 SRRT SRSF3 SS18 SS18L1 SS18L2 SSBP1 SSNA1 SSR2 SST ST18 ST7 ST8SIA5 STAM2 STAMBP STARD5 STK24 STK4 STMN1 STN1 STUB1 STX1A STX3 STXBP1 SUB1 SUCO SUMO3 SUN1 SUOX SUPT16H SUPT7L SURF2 SUV39H1 SUZ12 SVEP1 SYN1 SYNCRIP SYNGR1 SYNRG SYT5 SZT2 TAB2 TAC1 TACC3 TAF1A TAF4B TAGLN2 TAOK3 TARBP2 TARS1 TARS2 TASL TASOR2 TAX1BP3 TBC1D13 TBC1D17 TBCC TBKBP1 TBL2 TBP TBPL1 TBR1 TBX19 TBX21 TCEAL2 TCERG1 TCF15 TCF21 TCF7L1 TCN1 TCP11L1 TDP1 TECR TEF TEFM TENM3 TENT5A TERF2IP TES TESK1 TFAM TFDP1 TFPT TGFB1 TGFB1I1 TGFB3 TGFBI TGFBR3 TGFBRAP1 TGOLN2 THAP11 THBS3 THEMIS2 THNSL2 THOC7 THRA TIMELESS TIMM13 TIMM9 TINAGL1 TIPARP TIPIN TIPRL TLCD3A TLE1 TLK2 TLN2 TLR1 TLR6 TLR7 TM4SF5 TM7SF2 TM9SF2 TMBIM6 TMCC2 TMCO1 TMCO6 TMED10 TMED3 TMED5 TMEM106C TMEM127 TMEM140 TMEM147 TMEM14B TMEM164 TMEM168 TMEM185B TMEM214 TMEM248 TMEM254 TMEM35A TMEM45A TMEM53 TMEM8B TMEM97 TMOD3 TMPO TMPRSS3 TMSB10 TMX1 TNFRSF10B TNFSF13 TNNI2 TNRC6B TNS4 TOMM34 TOP2A TOP2B TOX4 TP53 TP73 TPD52L2 TPI1 TPM1 TPO TPSAB1 TPST2 TPX2 TRA2B TRAF2 TRAF3IP3 TRAK2 TRAM2 TRANK1 TRAPPC11 TRAPPC2 TRAPPC3 TRDMT1 TRIB1 TRIB3 TRIM13 TRIM2 TRIM21 TRIM23 TRIM28 TRIM3 TRIM32 TRIM44 TRIM45 TRIM62 TRIM8 TRIP12 TRIP13 TRIP4 TRMT1L TRPC6 TRPM1 TRPM4 TRRAP TSC2 TSG101 TSKU TSLIG2 TSLIG3A TSNAXIP1 TSPAN13 TSPAN14 TSPAN2 TSPAN3 TSPAN31 TSPAN4 TSPAN6 TSPO TSPYL1 TSR3 TST TTBK2 TTC1 TTC28 TTC3 TTK TTLL1 TTN TUBA1A TUBA1B TUBA4A TUBB2B TUBG1 TUBGCP3 TUFM TUSC3 TWF1 TXK TXLNA U2AF2 U2SURP UAP1 UBA3 UBAC1 UBE2A UBE2C UBE2D4 UBE2G1 UBE2M UBE2N UBE2O UBE2S UBE3C UBIAD1 UBL4A UBOX5 UBP1 UBQLN2 UBR2 UCHL5 UCKL1 UFL1 UFM1 UGCG UGGT1 UGT8 ULBP2 UMPS UNC13A UNC5B UNC5C UNG UQCR11 UQCRC1 UQCRC2 UQCRQ URI1 URM1 UROD USF2 USH1C USO1 USP1 USP12 USP2 USP22 USP24 USP34 USP36 UST UTP18 UTP20 UVRAG UXT VAPA VAPB VAT1 VCP VDAC1 VDAC2 VEGFA VEGFB VEZF1 VIL1 VILL VIPR1 VPS13B VPS26A VPS28 VPS37B VRK1 VSIG4 VTI1B VWA5A VWA8 VWF WAC WAPL WBP2 WDHD1 WDR1 WDR13 WDR18 WDR26 WDR41 WDR45 WDR46 WDR55 WDTC1 WIPF2 WIPI1 WRAP53 WWP1 XCL1 XDH XPO1 XPO6 YARS1 YBX1 YBX3 YEATS4 YIF1A YKT6 YLPM1 YME1L1 YPEL5 YTHDC2 YWHAE YWHAH YWHAQ YY1AP1 ZBED4 ZBED8 ZBTB22 ZBTB3 ZC2HC1A ZC3H12A ZC3H3 ZC3H7B ZCCHC4 ZCWPW1 ZDHHC24 ZDHHC6 ZDHHC7 ZER1 ZFAND3 ZKSCAN8 ZMAT3 ZMAT4 ZMIZ2 ZMPSTE24 ZMYM2 ZMYM3 ZMYM4 ZNF10 ZNF146 ZNF16 ZNF165 ZNF195 ZNF22 ZNF224 ZNF225 ZNF232 ZNF234 ZNF250 ZNF253 ZNF254 ZNF268 ZNF302 ZNF32 ZNF335 ZNF33B ZNF343 ZNF354A ZNF395 ZNF419 ZNF426 ZNF440 ZNF451 ZNF460 ZNF467 ZNF468 ZNF536 ZNF550 ZNF562 ZNF580 ZNF667 ZNF668 ZNF675 ZNF768 ZNF770 ZNF771 ZNF79 ZNF839 ZNHIT3 ZNRD2 ZSCAN9 ZSWIM1 ZWILCH ZWINT ZXDC ZZEF1 ZZZ3
